Paper: PMC5457141
Gene lists read by software from the paper's tables and supplementary files (Rummagene). Names were converted to human gene symbols, whatever the organism studied; row order is not kept.

Column: elife-23253-supp1.xlsx-aRG_bRG-hSymbol
Caption: bRG markers (Pollen et al., 2015; Thomsen et al., 2016) and identified additional ones (**Supplementary file 1A**)  Marker genes for human neocortical aRG and bRG.(A) Summary of consensus markers (first spreadsheet) based on two single-cell RNA-seq datasets (Pollen et al., 2015; Thomsen et al., 2016). (B) Table listing putative BG-specific expression of the orthologs of human bRG markers (second spreadsheet). Column A and B: human and mouse gene symbol, respectively; column C: bRG markers identified by SINCERA and/or Pollen et al; column D: scores of BG specific expression; column E and F: BG-specific genes identified by differential expression analysis and WGCNA, respectively; column G: BG-specific genes identified by RNA-seq and inspection of Allen Brain Atlas. (C) BG-specific genes identified by intersecting of DE genes (third spreadsheet). Column A and B: gene symbol of mouse and human genes; column C: entrez gene ID; column D: ensembl gene ID; column D: description of gene name; column F-H: log2 fold changes. (D) BG-specific genes identified by WGCNA (fourth spreadsheet). Column A and B: gene symbol of mouse and human genes; column C: description of gene name; column D: initial assignment of co-expression module; column E: module membership value in the BG (red) module; column K and L: bRG-specific genes identified by Pollen et al and SINCERA (see Figure 1A); column M: BG-specific genes identified by differential gene expression analysis; column N: specific expression in BG of mouse cerebella at postnatal day 56 according Allen Brain Atlas. Scoring criteria: 0, no expression; 1, expressed in Purkinje cells; 2, expression in Purkinje cell layer but not sure in which cell type; 3, expressed in Bergmann glia.DOI: http://dx.doi.org/10.7554/eLife.23253.024
Genes (82): SLC15A2, MAP3K7, SLC1A3, LRRTM3, SAT1, LIFR, HMGCS1, ACSBG1, PCDH9, HOPX, GABRB1, SELENOW, F3, MT3, ROBO1, TUBB2A, ADD1, CLU, CYP51A1, CST3, NKAIN4, ATP1A2, PTPRZ1, RTN1, WDFY3, FBXO32, NHERF1, SLITRK2, TPT1, STOM, MOXD1, GPM6B, FABP5, CARHSP1, PTN, FAM107A, SLC1A2, DDR1, TNC, APBB2, FUT8, EFNB1, TLN2, ANXA1, ATP1B2, MGLL, RAB3GAP2, TTC3, IFI27L2, TUBB2B, EGR1, LSS, ITGB5, SPARC, ETV5, PAQR8, GPX3, NOG, KIF9, CRYAB, FOS, LPAR1, MGST3, SCHIP1, GAPVD1, CD82, TTYH1, NRG1, FABP7, PEA15, SCD, SLCO1C1, CCN1, PAG1, LPIN2, IDH1, OLFM2, DBI, RHOJ, TAGLN2, UGP2, HNMT

Column: elife-23253-supp1.xlsx-Expression_in_cerebellar_BG-hSymbol
Genes (105): DBI, ADD1, OLFM2, ITGB5, ROBO1, PEA15, ATP1A2, CARHSP1, TTYH1, RTN1, UGP2, SLCO1C1, FGFBP3, PAG1, TMEM132B, SEMA5A, CD82, YBX3, TLN2, RAB3GAP2, PTPRZ1, GNG5, TKTL1, DDR1, IDH1, HS6ST2, LPIN2, MT3, FBN2, EEPD1, FABP5, FKBP9, CDCA7L, LRRTM3, LSS, LGALS3BP, CST3, EFNB1, FABP7, NKAIN4, PTN, TNC, ACSBG1, TCF7L2, ARAP2, GAPVD1, IDI1, SCD, DOCK1, ATP1B2, ABAT, ETV1, SLITRK2, GPM6B, MOXD1, PAQR8, GFAP, SLC1A2, IL6ST, GPX3, GULP1, ADGRG6, LIFR, CYP51A1, F3, CDK6, ITM2C, MGLL, FAM107A, EDNRB, TUBB2B, RGS16, BMP7, TFPI, NRG1, SLC15A2, SAT1, PMP22, WDFY3, VEPH1, SOAT1, MOB3B, FUT8, NHERF1, MLC1, HMGCS1, LGALS3, LPAR1, HNMT, HOPX, IFI27L2, APBB2, GABRB1, FHOD3, RHOJ, BRCA1, SEL1L3, DIO2, ETV5, STOM, TUBB2A, SLC1A3, MGST3, SELENOW, NOG

Column: elife-23253-supp1.xlsx-BG_specificGenes_DE_analysis-hSymbol
Genes (110): EFHD1, TRIL, ASS1, ACSBG1, SEC14L2, PPP1R14C, GPC4, PLA2G7, FAM81A, LMCD1, CDH7, PRSS23, SEMA3A, PLEKHA2, LUZP2, NWD1, CD83, PCDH20, NDST4, TNC, AIFM3, BRINP3, SMPDL3A, FGFR1, GSAP, MYBPC1, MT1X, CD44, WNT5A, CDK6, GPER1, C3orf80, FABP7, MCC, TTYH2, CFAP100, S100B, LXN, CHRM4, SPRED2, PAQR8, CACNG5, RASGEF1C, GRM3, ATP1A2, KCNJ10, VWA5B1, ABCB9, GDPD2, COL5A3, SHISA9, COL4A6, HS3ST1, METRN, SLC12A4, P4HA3, PHF19, SLITRK6, GSTM5, SPARCL1, RHBDF1, MBOAT1, ECM2, CCDC190, PTN, GABRA4, CPNE2, CPNE8, TAGLN2, PDE3A, ETV5, TIMP4, FHOD1, TBC1D4, NTNG2, PTPRZ1, GAS2L3, SELENBP1, PLD1, NHERF1, CA8, GRID2, OTOF, DDAH1, GABRB1, SLC30A3, C1orf226, ALDH1L1, SOX8, PREX1, ARHGEF4, GUCY1A1, MT3, C2orf72, FAM181B, ARHGAP26, TRHDE, RASA3, ETV4, PLEKHB1, DENND2B, FBXO2, NFATC1, DUSP5, KLF15, DMD, PDLIM3, CBS, NEDD9, SERPINE2

Column: elife-23253-supp1.xlsx-BG_specificGene_WGNCA-hSymbol
Genes (338): MT3, SHISA9, P2RY1, SPRY4, PTPRZ1, CCK, CEP250, TNS3, RBMS1, STXBP6, ACOT2, ITM2B, ACADL, LINGO2, LSM6, RNF141, ABHD4, CAPN2, PDGFC, PTN, ANO1, MMP9, NECAB1, GPC5, COL4A5, HIBADH, GPER1, GABRB1, CA8, PTH2R, PLEKHA2, SPRED3, MYBPC1, DMAC2L, SNX14, PRSS23, GUCY1B1, SMPDL3A, VWA5B1, ARHGAP26, USP46, GSAP, CDH4, CYBRD1, RAMP3, LCAT, GM2A, PLSCR4, KLF15, MAN2A1, GPR3, ASS1, LTBP1, NTNG2, ABHD3, GABRA4, SPHK1, BCL2, CALB2, HMGN3, CHMP2B, ATP9B, PRRT4, MEDAG, RASA3, SLITRK2, MTSS2, WNT7A, CNTN1, CYP4F8, IL1RAPL2, ISOC1, TRPC7, P4HA3, PRR35, MCC, DUSP5, RASSF2, PPP1R14C, TBC1D4, CDH20, CALB1, PTGR3, RGS4, TDRD7, KBTBD11, PRR18, PAQR8, BRINP3, SHC4, SMIM13, CHN2, RAB8B, SLC7A1, PLA2G12A, RGS20, CD83, SNCAIP, RPRM, EDA, ANO4, CD9, NID1, NDRG2, GDPD2, ETV5, DHRS2, C2orf72, CDH7, PTPN3, MGAT4C, RAB36, CUL1, SLC38A5, PTPN9, PHKA1, CPNE8, DPP10, HOPX, SGPP1, FABP7, SOX8, SEMA3A, DUSP3, TACC1, SFXN5, KCNK1, PGM1, GDNF, ZNF878, STING1, GNPDA2, SPARCL1, SLC1A3, CPNE2, NHERF1, GPC4, ETS2, CD44, NPAS3, CYP2D6, HEPACAM, FRRS1L, CFAP100, POC1B-GALNT4, PLSCR1, TRHDE, ELOVL5, C3orf80, BCAS1, CHRM4, LXN, PRR5, SPRED1, MSC, CMTM5, PTPRJ, NDST4, SHC3, SCRN1, PDE3A, PLPP3, SGK1, CPNE9, NAB1, GRID2, TBX22, PXDC1, NWD1, SEC14L2, PLEKHG1, KCTD8, DYNC1I1, PER2, NEDD9, GLUD1, PEA15, PC, RASGRP2, PDHA1, REPS2, CHRNB4, ECM2, PDE1A, LMCD1, CYGB, UGT8, HS3ST1, ABAT, LRRC58, CCDC190, IFT57, RLBP1, KCNC2, STK17B, FAM81A, PDPN, ETFA, GYG1, PDLIM3, NXN, NHLRC4, CYP2J2, CLIP4, EFNA5, APCDD1, CDH9, SNCA, MEF2C, GAS2L3, UGP2, DCBLD1, SMARCA2, CTDSPL, MTSS1, ARHGEF26, CENPI, SPRED2, DDAH1, PLA2G7, S100B, TTYH2, ETV4, SEMA6A, LINGO3, RORA, GPT2, CNPY1, MEGF10, BTBD3, AGTR2, KCNJ10, ABCB9, GPR37, CDH12, LUZP2, PLD1, RAMP1, EPS8, AK4, HIGD1B, METRN, DMD, SERPINE2, LGALSL, CYP7B1, P2RX7, WIF1, GLRB, TSEN15, TMEM154, NOCT, CDK6, DOCK10, MYO16, ADGRG6, FGFR1, SNTA1, SYNDIG1, P2RX4, PLEKHB1, FOXB1, SPRY2, COL5A3, CDH10, CAMK2N1, BHLHE22, ADAMTS20, CYP26B1, MAP4K5, CBS, ALDH1L1, C1orf226, CCDC149, DOK7, FAM149A, ADM, IGF2BP3, BMAL1, ATP1B2, EGFL6, PTPRA, FBXO2, LIFR, SELENBP1, SLITRK6, TMC4, RASGEF1C, GRM3, ACSBG1, MGST1, LMO4, OAT, ADCY1, KITLG, NRBP2, TSPAN7, SLC30A3, TIMP4, DBI, TNC, NHS, KLF10, ZNF488, DOCK5, ATP1A2, ACKR2, RXFP3, MBOAT1, FOCAD, OPCML, RGS10, CMYA5, RFTN2, AMPD3, STT3B, ADHFE1, PLEKHH2, ITGA6, DUSP6, OLA1, SLC22A8, CADPS2, SCUBE2, NRIP3, EFHD1, DHRS3, PCDH20, APLN, COL4A6, DSC2, TAFA2, GUCY1A1, SAMD3, CTSO, CACNG5, TNFAIP1, ARHGEF4
